Gene lists read by software from the paper's tables and supplementary files (Rummagene). Names were converted to human gene symbols, whatever the organism studied; row order is not kept.

Genes (6): ALCAM, CD24, CD44, DPP4, ITGB1, PROM1
Column: cancers-13-01092.nxml--CCSC_Markers

Paper: PMC7961892
